Source: Rummagene, which extracts columns of genes from supplementary tables. Genes are given as human symbols even where the study used another organism, and not in the table's order.

Genes (159): KLRK1, SEC23B, TRAPPC11, SLC39A8, TRAPPC9, TRAP, PGAP2, B4GALT1, SLC10A7, SLC35D1, COG8, LAMP1, STIM1, COG2, OSTC, RXYLT1, PIGF, POMGNT1, GNE, ALG6, CD24, GALNT2, MOGS, G6PC3, NDST1, PIGA, GORAB, ALG11, CD109, PGM1, CHST6, GFPT1, NCAM1, MPDU1, PIGO, COG4, GALNT3, STT3B, TMEM165, CHSY1, OGT, FGF23, PIK3C2A, STT3A, CHST3, ATP6V1A, FAM20B, PIGU, B3GALNT2, CHST14, EGF, PIGM, SSR4, DPM3, VMA21, CSGALNACT1, CRP, GMPPA, MGAT2, GNPNAT1, EXT1, ARV1, COG1, SSR3, ESR1, PGM3, PIGG, CD37, NANS, COG7, COG5, ST3GAL5, SLC35C1, B4GAT1, UGP2, EOGT, VMA22, ATP6AP1, PIGN, VPS13B, ALG12, PIGP, MAP3K14, PRKCSH, DOLK, HS6ST2, CAD, PIGV, SLC35A2, PIGT, FKTN, GPAA1, SLC35A3, SERPINA1, C1GALT1C1, TUSC3, GET4, VMA12, ZC4H2, FCSK, ALG3, BPNT2, PIGS, ATP6AP2, BTG3, CYREN, DHDDS, NUS1, EDEM3, LFNG, PIGW, CAMLG, DDOST, UGDH, PIGH, MAN1B1, JAGN1, CHST11, B4GALNT1, GFUS, CSF2RA, PIGB, ALG10, FUT8, GPI, TGDS, EXTL3, MAN2A2, DSE, TRAK1, PIGC, AGA, MATN1, SLC37A4, PIGK, A4GALT, SLC9A7, RFT1, DPM1, ALG13, HS6ST1, PGAP1, SRD5A3, HSD11B1, DAG1, PIGQ, AR, SLC35A1, B3GLCT, PIGY, DPM2, CS, PGAP3, ICAM1, ROS1, MPI, ATP6V1E1, ALG1, GMPPB
Column: 13023_2023_2879_MOESM1_ESM.xlsx-Supplementary_Table_1-Defective_gene
Caption: the information, gathered until the end of 2022, is summarized in the Additional file **1**  Additional file 1. CDG state of the art until 2022: glycosylation pathways, phenotypes, genotypes, inheritance patterns, biomarkers, disease models, and treatments

Paper: PMC10585812
